Gene lists read by software from the paper's tables and supplementary files (Rummagene). Names were converted to human gene symbols, whatever the organism studied; row order is not kept.

Genes (9): FAS IL12A HMOX1 HLA-DRA CSF1 NFKB2 RPL3L STAT3 CSF2
Column: cancers-17-02431.nxml-Table_1-Cell_Lines_Genes

Paper: PMC12345851
